Paper: PMC12406257
Gene lists read by software from the paper's tables and supplementary files (Rummagene). Names were converted to human gene symbols, whatever the organism studied; row order is not kept.

Column: jm5c00974_si_001.pdf-0-DiscoveRx_Gene_Symbol
Genes (20): AAK1, ABL2, ACVR1, ACVR1B, ACVR2A, ACVR2B, ACVRL1, AKT1, AKT2, AKT3, ALK, ANKK1, AURKA, AURKB, AURKC, COQ8A, COQ8B, MAP3K5, MAP3K6, NUAK1

Column: jm5c00974_si_001.pdf-0-Entrez_Gene_Symbol
Genes (23): AAK1, ABL1, ABL2, ACVR1, ACVR1B, ACVR2A, ACVR2B, ACVRL1, AKT1, AKT2, AKT3, ALK, ANKK1, AURKA, AURKB, AURKC, COQ8A, COQ8B, MAP3K5, MAP3K6, NUAK1, PRKAA1, PRKAA2

Column: jm5c00974_si_001.pdf-1-AXL
Genes (38): BLK, BMP2K, BMPR1A, BMPR1B, BMPR2, BMX, BRAF, BRSK1, BRSK2, BTK, BUB1, CAMK1, CAMK1D, CAMK1G, CAMK2A, CAMK2B, CAMK2D, CAMK2G, CAMK4, CAMKK1, CAMKK2, CASK, CDK11A, CDK11B, CDK13, CDK2, CDK3, CDK4, CDK5, CDK7, CDK8, CDK9, CDKL1, CDKL2, CDKL3, CDKL5, CHEK1, PTK6

Column: jm5c00974_si_001.pdf-1-AXL_1
Genes (40): BLK, BMP2K, BMPR1A, BMPR1B, BMPR2, BMX, BRAF, BRSK1, BRSK2, BTK, BUB1, CAMK1, CAMK1D, CAMK1G, CAMK2A, CAMK2B, CAMK2D, CAMK2G, CAMK4, CAMKK1, CAMKK2, CASK, CDK11A, CDK11B, CDK13, CDK19, CDK2, CDK3, CDK4, CDK5, CDK7, CDK8, CDK9, CDKL1, CDKL2, CDKL3, CDKL5, CHEK1, PNCK, PTK6

Column: jm5c00974_si_001.pdf-2-CHEK2
Genes (33): CDC42BPG, CIT, CLK1, CLK2, CLK3, CLK4, CSF1R, CSK, CSNK1A1, CSNK1A1L, CSNK1D, CSNK1E, CSNK1G1, CSNK1G2, CSNK1G3, CSNK2A1, CSNK2A2, DAPK1, DAPK2, DAPK3, DCLK1, DCLK2, DCLK3, DDR1, DDR2, DMPK, DYRK1A, DYRK1B, DYRK2, EGFR, MATK, STK17A, STK17B

Column: jm5c00974_si_001.pdf-2-CHEK2_1
Genes (34): CDC42BPG, CIT, CLK1, CLK2, CLK3, CLK4, CSF1R, CSK, CSNK1A1, CSNK1A1L, CSNK1D, CSNK1E, CSNK1G1, CSNK1G2, CSNK1G3, CSNK2A1, CSNK2A2, DAPK1, DAPK2, DAPK3, DCLK1, DCLK2, DCLK3, DDR1, DDR2, DMPK, DYRK1A, DYRK1B, DYRK2, EGFR, MAP3K12, MATK, STK17A, STK17B

Column: jm5c00974_si_001.pdf-3-EGFR_L861Q
Genes (32): EIF2AK1, EPHA1, EPHA2, EPHA3, EPHA4, EPHA5, EPHA6, EPHA7, EPHA8, EPHB1, EPHB2, EPHB3, EPHB4, EPHB6, ERBB2, ERBB3, ERBB4, ERN1, FER, FES, FGFR1, FGFR2, FGFR3, FGFR4, FGR, FLT1, FLT3, MAPK1, MAPK15, MAPK3, MAPK7, PTK2

Column: jm5c00974_si_001.pdf-3-EGFR
Genes (35): EGFR, EIF2AK1, EPHA1, EPHA2, EPHA3, EPHA4, EPHA5, EPHA6, EPHA7, EPHA8, EPHB1, EPHB2, EPHB3, EPHB4, EPHB6, ERBB2, ERBB3, ERBB4, ERN1, FER, FES, FGFR1, FGFR2, FGFR3, FGFR4, FGR, FLT1, FLT3, MAPK1, MAPK15, MAPK3, MAPK4, MAPK6, MAPK7, PTK2

Column: jm5c00974_si_001.pdf-4-FLT3_K663Q
Genes (34): CHUK, CILK1, FLT4, FRK, FYN, GAK, GRK1, GRK2, GRK3, GRK4, GRK7, GSK3A, GSK3B, HASPIN, HCK, HIPK1, HIPK2, HIPK3, HIPK4, HUNK, IGF1R, IKBKB, IKBKE, INSR, INSRR, IRAK1, IRAK3, IRAK4, ITK, KIT, MAP4K1, MAPK10, MAPK8, MAPK9

Column: jm5c00974_si_001.pdf-4-FLT3
Genes (39): CHUK, CILK1, EIF2AK4, FLT3, FLT4, FRK, FYN, GAK, GRK1, GRK2, GRK3, GRK4, GRK7, GSK3A, GSK3B, HASPIN, HCK, HIPK1, HIPK2, HIPK3, HIPK4, HUNK, IGF1R, IKBKB, IKBKE, INSR, INSRR, IRAK1, IRAK3, IRAK4, ITK, JAK1, JAK2, JAK3, KIT, MAP4K1, MAPK10, MAPK8, MAPK9

Column: jm5c00974_si_001.pdf-5-KIT_D816H
Genes (36): LATS1, LATS2, LCK, LIMK1, LIMK2, LRRK2, LTK, LYN, MAK, MAP2K1, MAP2K2, MAP2K3, MAP2K4, MAP2K5, MAP2K6, MAP3K1, MAP3K13, MAP3K15, MAP3K2, MAP3K3, MAP3K4, MAP4K2, MAP4K3, MAP4K4, MAP4K5, MAPKAPK2, MAPKAPK5, MARK1, MARK2, MARK3, MARK4, MAST1, MELK, MERTK, STK10, STK11

Column: jm5c00974_si_001.pdf-5-KIT
Genes (37): KIT, LATS1, LATS2, LCK, LIMK1, LIMK2, LRRK2, LTK, LYN, MAK, MAP2K1, MAP2K2, MAP2K3, MAP2K4, MAP2K5, MAP2K6, MAP3K1, MAP3K13, MAP3K15, MAP3K2, MAP3K3, MAP3K4, MAP4K2, MAP4K3, MAP4K4, MAP4K5, MAPKAPK2, MAPKAPK5, MARK1, MARK2, MARK3, MARK4, MAST1, MELK, MERTK, STK10, STK11

Column: jm5c00974_si_001.pdf-6-MET
Genes (35): CDC42BPA, CDC42BPB, MAP2K7, MAP3K10, MAP3K11, MAP3K9, MINK1, MKNK1, MKNK2, MST1, MST1R, MTOR, MUSK, MYLK, MYLK2, MYLK4, MYO3A, MYO3B, NEK1, NEK10, NEK11, NEK2, NEK3, NEK4, NEK5, NEK6, NEK7, NEK9, NIM1K, NLK, OSR1, STK24, STK26, STK3, STK38L

Column: jm5c00974_si_001.pdf-6-MET_1
Genes (41): CDC42BPA, CDC42BPB, MAP2K7, MAP3K10, MAP3K11, MAP3K14, MAP3K9, MAPK11, MAPK13, MAPK14, MET, MINK1, MKNK1, MKNK2, MST1R, MTOR, MUSK, MYLK, MYLK2, MYLK3, MYLK4, MYO3A, MYO3B, NEK1, NEK10, NEK11, NEK2, NEK3, NEK4, NEK5, NEK6, NEK7, NEK9, NLK, OXSR1, STK24, STK26, STK3, STK38, STK38L, STK4

Column: jm5c00974_si_001.pdf-7-p38-gamma
Genes (31): CDK14, CDK15, CDK16, CDK17, CDK18, PAK1, PAK2, PAK3, PAK4, PAK5, PAK6, PDGFRA, PDGFRB, PDPK1, PHKG1, PHKG2, PI4KB, PIK3C2B, PIK3C2G, PIK3CA, PIK3CB, PIK3CD, PIK3CG, PIKFYVE, PIM1, PIM2, PIM3, PIP4K2B, PIP4K2C, PIP5K1A, PIP5K1C

Column: jm5c00974_si_001.pdf-7-MAPK12
Genes (32): CDK14, CDK15, CDK16, CDK17, CDK18, PAK1, PAK2, PAK3, PAK4, PAK5, PAK6, PDGFRA, PDGFRB, PDPK1, PHKG1, PHKG2, PI4KB, PIK3C2B, PIK3C2G, PIK3CA, PIK3CB, PIK3CD, PIK3CG, PIKFYVE, PIM1, PIM2, PIM3, PIP4K2B, PIP4K2C, PIP5K1A, PIP5K1C, PRKACA

Column: jm5c00974_si_001.pdf-8-PKAC-beta
Genes (33): DSTYK, EIF2AK2, PKMYT1, PKN1, PKN2, PLK1, PLK2, PLK3, PLK4, PRKCD, PRKCE, PRKCH, PRKCI, PRKCQ, PRKD1, PRKD2, PRKD3, PRKG1, PRKG2, PRKX, PTK2B, RAF1, RET, RIOK1, RIOK2, RIOK3, RIPK1, RIPK2, RIPK4, ROCK1, ROCK2, ROS1, SIK3

Column: jm5c00974_si_001.pdf-8-PRKACB
Genes (36): DSTYK, EIF2AK2, PKMYT1, PKN1, PKN2, PLK1, PLK2, PLK3, PLK4, PRKCD, PRKCE, PRKCH, PRKCI, PRKCQ, PRKD1, PRKD2, PRKD3, PRKG1, PRKG2, PRKX, PRP4K, PTK2B, RAF1, RET, RIOK1, RIOK2, RIOK3, RIPK1, RIPK2, RIPK4, ROCK1, ROCK2, ROS1, RPS6KA1, RPS6KA4, RPS6KA5

Column: jm5c00974_si_001.pdf-9-RSK1_Kin_Dom_2-C-terminal
Genes (34): NUAK2, RPS6KB1, SBK1, SGK1, SGK2, SGK3, SIK2, SLK, SNRK, SRC, SRMS, SRPK1, SRPK2, SRPK3, STK16, STK33, STK35, STK36, STK39, SYK, TAOK1, TAOK2, TAOK3, TBK1, TEC, TEK, TESK1, TGFBR1, TGFBR2, TIE1, TLK1, TLK2, TNIK, TNK1

Column: jm5c00974_si_001.pdf-9-RPS6KA1
Genes (39): MAP3K7, NUAK2, RPS6KA2, RPS6KA3, RPS6KA6, RPS6KB1, SBK1, SGK1, SGK2, SGK3, SIK1, SIK2, SLK, SNRK, SRC, SRMS, SRPK1, SRPK2, SRPK3, STK16, STK33, STK35, STK36, STK39, SYK, TAOK1, TAOK2, TAOK3, TBK1, TEC, TEK, TESK1, TGFBR1, TGFBR2, TIE1, TLK1, TLK2, TNIK, TNK1

Column: jm5c00974_si_001.pdf-10-TNK2
Genes (29): KDR, MAP3K19, MAP3K20, NTRK1, NTRK2, NTRK3, PIK3C3, STK25, STK32A, STK32B, STK32C, TNNI3K, TRPM6, TSSK1B, TSSK3, TTK, TXK, TYRO3, ULK1, ULK2, ULK3, VRK2, WEE1, WEE2, WNK1, WNK2, WNK3, WNK4, ZAP70

Column: jm5c00974_si_001.pdf-10-TNK2_1
Genes (31): KDR, MAP3K19, MAP3K20, NTRK1, NTRK2, NTRK3, PIK3C3, STK25, STK32A, STK32B, STK32C, TNNI3K, TRPM6, TSSK1B, TSSK3, TTK, TXK, TYK2, TYRO3, ULK1, ULK2, ULK3, VRK2, WEE1, WEE2, WNK1, WNK2, WNK3, WNK4, YES1, ZAP70
